Paper: PMC12161535
Gene lists read by software from the paper's tables and supplementary files (Rummagene). Names were converted to human gene symbols, whatever the organism studied; row order is not kept.

Column: pone.0325281.s001.docx-0-Group_1
Genes (24): ITGB3, PIK3CA, ICAM1, IL6, FOXP3, CD276, FOXO1, NFKB1, TRAF2, VEGFA, MMP9, CXCL12, CTLA4, BIRC5, STAT3, PDCD1, AKT1, ZEB1, HIF1A, IL10, PRKCB, CD274, TGFBR1, EGFR

Column: pone.0325281.s001.docx-0-Group_2
Genes (24): GADD45A, NF1, PTEN, BCL2L11, TP53, BAX, FAS, CASP8, APC, BID, TIGAR, SMAD4, CD8A, IRF1, NLRP3, STK11, CDKN2A, DUSP6, RB1, PRDM1, FADD, PDCD4, CD4, MGMT

Column: pone.0325281.s001.docx-1-Gene
Genes (10): ERBB2, CD8A, AKT1, CD274, CDKN2A, VEGFA, EGFR, PDCD1, CTLA4, TP53

Column: pone.0325281.s001.docx-2-Gene
Genes (10): TP53, PIK3CA, EGF, PROM1, PTEN, ANXA5, EGFR, CASP3, AKT1, MGMT
